Paper: PMC6293626
Source: Rummagene, which extracts columns of genes from supplementary tables. Genes are given as human symbols even where the study used another organism, and not in the table's order.

Column: 12864_2018_5333_MOESM8_ESM.xlsx-correlation_coefficient-Unnamed_2
Caption: The cytokine-cytokine receptor interaction pathway was the most significantly enriched pathway. We found that 4**8**  Table S6. The correlation coefficient between receptor genes expression and ligand genes expression in the cytokine-cytokine receptor. (XLSX 21 kb)
Genes (63): IFNAR2, IL15RA, CCL21, FASLG, CCR6, FAS, CNTFR, CCL19, IL2RB, TGFB3, IL7R, TNFSF11, TNFSF15, IL18RAP, CD40LG, IL10RB, IL21, CXCR4, TGFB2, IFNGR2, IL6ST, IFNG, EDA2R, IL2RG, TNFSF13B, TGFBR2, CX3CL1, IL22, IL1R1, IFNGR1, CXCL12, BMP7, CCL4, TNFRSF13C, CD40, CX3CR1, IL1B, IFNAR1, LIF, LIFR, EDA, IFNB1, TNFRSF11A, CSF3, IL18, BMPR2, IL7, IL15, EDAR, AMH, AMHR2, CCL20, IL21R, TGFBR1, IL6, CSF3R, TNFRSF25, IL18R1, ACVR2A, CCR7, CNTF, IL1R2, BMPR1A

Column: 12864_2018_5333_MOESM5_ESM.xlsx-Table_S3_SDEGs-Associated_Gene_Name
Caption: In total, we found 1434 SDEGs, which included 199 upregulated and 123**5**  Table S3. The DEGs in the C_B group compared with the B_B group. Sheet 1 showed the SDEGs, sheet 2 showed the downregulated SDEGs (padj < 0.05, |log2FC| ≥ 1, and FPKM > 1), sheet 3 showed the upregulated SDEGs, sheet 4 showed the DEGs (padj < 0.05, FPKM > 1). (XLSX 1358 kb)
Genes (990): CALCOCO2, RIDA, TMED3, RERG, DACT1, FGL2, ZFPM1, FIGNL1, ETV6, PIM3, AOAH, SERPINB1, ODAD4, SKAP1, AHNAK, FGFR3, CHIA, ZP1, RPL14, DNASE1L3, F3, TRAF3IP2, DSCAM, SULT1B1, CACNB4, APBB2, ARSI, NARF, SPTSSB, DUSP8, CLEC19A, TGM2, TNIK, TNIP3, IL33R, SNX24, C7, ZNF750, MORN5, STX7, SCARF1, MYL9, DSE, ENPP3, ADAMTS12, RASSF8, RFLNA, CASP10, CDKL2, WFDC1, HSPB1, BANK1, INF2, ENDOV, KRT4, STYK1, TOR4A, MOCS1, SLC44A3, OGFR, NPR2, ARSH, PLA2G4A, SERPING1, FERMT1, PPEF2, SGSH, SH2D1B, TSKU, MAPK11, BARX1, TDRKH, LCA5L, RNF213, SLITRK2, CSF3R, NCF2, TRAFD1, STK32C, PIF1, SLC2A9, ACKR1, PPL, PPDPF, LIPG, FA2H, NRP1, MINDY3, ITGB4, RUFY1, SGO1, STAT2, RGS2, AGR2, IL1R2, AP1S3, CYP7B1, SOX18, TNFRSF11B, MOV10, TNFRSF1A, NEURL1B, LYG2, UBE2E3, FMR1NB, HS3ST1, C1QA, VASN, P2RX7, IL17RE, LRRC3C, CCR7, HSBP1L1, B3GNT5, SLC12A9, IFITM5, HNF1A, CXCL8, ABCC3, MAST3, CPEB2, LY6E, TFPI2, RNF24, NOPCHAP1, MUSTN1, KLF4, HSF2BP, ADAP2, SYTL3, CHKA, WDFY2, HELB, MSX1, OTUD4, PSAP, ARID5A, HK2, STXBP6, CYGB, MST1, PLPP1, UBASH3A, PDGFRA, SAMHD1, CEP57, ETV4, BAG3, HSPA5, SERPINE2, CLCN7, CD8A, CD3D, FADS2, GSTA3, RHOJ, FTH1, CCN2, SUSD1, CD40LG, ZSWIM5, TRIM47, IQCJ-SCHIP1, C6orf132, SEMA3B, SH2D1A, HPCAL1, CTTN, ANKRD9, EMP1, LAMP1, CREB3L1, STON2, PMP22, NET1, MAOB, CD36, SLC8B1, MPEG1, PRICKLE1, CTLA4, CALHM2, ADM, NPNT, CD4, FASTKD1, STING1, HPX, EPB41L3, ANO5, RBPMS, TAPBPL, POPDC1, MAP3K8, SHISA5, TMEM119, IP6K3, TAGLN, SCARA3, PERP, COXFA4L3, CCSAP, PDPN, SPRED1, SOWAHC, ARHGAP42, FRZB, LAMA3, HEYL, VTCN1, PARP12, P2RX5, NR4A3, TNS4, SHROOM4, LAG3, TIFA, MLLT6, TAP2, PLEKHG1, RHOC, CDH1, SPDEF, ST14, THY1, NFATC2, IL13RA2, TGFA, CD226, PTGDS, PLEKHA8, FAT1, OTUD1, EGFL7, PKP3, FKBP9, VPREB3, NDRG1, AUTS2, NEK2, ADGRL2, MYO1B, MID1, TRPA1, FNDC3B, ASS1, OSBPL1A, LAMC2, CD2, MECOM, STOM, KCNJ2, NBEAL2, MCF2L, ARRDC2, CXCL12, IKZF2, SIDT1, EPHB3, EPHX2, BRD2, DTX1, BLVRA, ITGB5, TNFRSF1B, INHBA, NDNF, PPP1R1B, NINJ1, TNFRSF11A, TBX3, SHTN1, PLA2G5, FAM3C, FOXRED2, EPHA1, ATP6V0C, ANKRD16, RRBP1, MAPK12, ARFGEF3, SELP, CHD7, ANO1, TRPS1, VILL, SUSD3, TENT5A, TNFRSF6B, MTSS2, KIAA1217, MAF, ACO1, GPR132, ART1, LY86, RAI2, NHS, CENPF, CPEB4, SPNS3, PDGFD, ENDOD1, BAIAP2L1, DES, STARD3NL, AS3MT, ATP2C2, KCTD21, C3AR1, JCHAIN, CTSD, MTURN, PLA2R1, SYT14, ARID5B, SNED1, TMEM204, SQSTM1, ZGRF1, TAP1, FAM76B, CSTA, CEBPB, ICOS, NIBAN2, GP1BB, RASGEF1B, SRR, GNG4, RBM47, NTNG2, RGCC, VSIR, EIF4E3, RRAGD, FES, PARP8, TMPRSS4, JPH3, TIMP4, ACKR4, PHLDA2, TUBB6, ARHGEF17, TNK2, PDE7B, PLOD2, EBP, TMTC2, B2M, YAP1, S100A11, PINLYP, BCL2L14, KLHL18, SPINT1, MAML2, OLFML1, HIPK2, CD244, STEAP4, PCP4, IL20RA, CDC42EP4, TUFT1, VNN1, BAIAP2, LECT2, TLR4, ATCAY, EXOC3L1, STK17A, RFLNB, GPR39, EPSTI1, CARD9, FAM149A, SLC66A1, SEMA4G, IGFBP4, ITGB3, CTSK, FCRL2, EPCAM, MYO1C, GMNN, CD5, NAMPT, DEPDC1, DGLUCY, NFKBIZ, SLC49A3, STBD1, MGST2, JDP2, RFTN2, ANXA7, SLC46A2, CDH2, SLCO2A1, PHF11, BCL2, B3GNT7, FLNB, PLD3, CNP, PRELP, ARSB, CTSO, RNASET2, HOXD8, SEC24D, ARSJ, ACOX2, TSNARE1, F2RL2, PTGER4, S100A16, GZMA, HBG2, PATJ, GJA1, MGLL, BCAP29, GPX8, DHX58, MS4A15, FRMD6, MELTF, NMI, FZD7, ALS2CL, CRTAP, RBM43, CENPN, ARHGAP31, AIFM2, KRT8, DTX3L, NIPAL1, KLF5, HEBP1, ATP8B1, NT5C3B, PRRX2, PLCG1, IL1RAP, COL6A2, STOML1, PLAGL1, FAM3D, CH25H, CPM, NACC2, TM4SF19, DUSP6, FOSL2, TMBIM1, CFAP263, MAOA, ANXA5, IL7, FGF10, STRA6, IGSF1, CYSLTR2, SATB1, STAT1, OSMR, RNF208, BMP2, MITD1, IL16, DLL4, MGST1, NEURL1, PTGES, HTRA3, HIF1A, NPC2, DNMT3A, GALNT16, SFN, ABCA12, GGT5, GPRIN3, ENTPD2, CCL4, GEM, BTBD19, ADA, VCAM1, NAAA, CADM1, SLC25A47, CTSV, FMO3, PSTPIP1, LMO4, HVCN1, POFUT3, IKBKE, AFAP1L2, OCLN, JAG1, EDARADD, MYO1F, GJB6, PRR5, ERO1B, CYP26B1, CYP4V2, BAAT, RBMS1, LMO7, HJURP, OLFML3, SPRY3, RUNX2, KIRREL1, IGF2BP2, TRPV2, TGFB2, KIAA0408, FRMD4B, B4GALNT4, KLF12, ZAR1, RXRA, PRSS12, KCNJ5, RGS18, COL21A1, TRIM25, MSANTD3, MFGE8, B3GNT9, TLR3, CLIC3, ATF3, CD3E, PXK, KRT19, SNX7, GASK1B, SLC1A6, SHH, NR2F1, PLEKHA7, STN1, VDAC1, C3orf52, SALL3, APBA2, SAT1, ATP8A1, MPP4, SLC44A2, KLHL6, TTC31, IFI27L2, MARCO, CCL1, PSD3, MYD88, TRANK1, GPR183, FAT2, ARAP2, ARHGAP12, CD86, PARVB, CWH43, COBL, ADGRG1, MPP7, MIPOL1, TJP2, BTF3, TBXAS1, CNOT12, DUSP15, TMPRSS2, CASZ1, COL6A3, BMP7, MXRA7, NDUFAF4, ARAP3, THBS1, TNFRSF19, ENC1, LIPA, SFRP2, COL16A1, HSPA4, IL22RA1, CR1L, ARRDC1, APBA1, ASAP3, MSX2, RIN3, NBN, COL9A3, SLC16A2, PLOD1, HSPB8, COBLL1, PDE4B, PTX3, SMPD1, CISH, EHD4, HAS2, DCBLD2, ERBB2, HNRNPK, LIMA1, ADGRG6, SACK1D, CST7, IRF1, SMAD6, KIF18A, CDCP1, TNRC18, CYB561, RAI1, DUSP14, CSF1, HPSE, TMEM150A, LRRC15, GAL3ST2, IGDCC3, AIF1L, STAT4, CYBRD1, MUC16, SLC9A1, MRC2, SH2D4A, NR4A2, BCAR1, CX3CL1, NID2, PCSK1, SYNPO, NEIL1, VXN, CYP27A1, PLK2, DAG1, RAB7B, CDH11, LRRC75A, CCDC85C, COL7A1, MAFF, ZNF521, GATA3, PSTPIP2, SIGLEC1, PLAU, MADCAM1, SACK1H, SOCS3, ANGPTL5, EVA1B, PLEKHA6, GYPC, LY96, MMP28, ARHGEF10L, RASEF, MSC, MGAT5B, IL18, ALPK1, NLRC5, ATP6V1C2, CENPU, CDKN1A, CEMIP2, FGFR1, TMEM213, ESAM, TFPI, EPHA4, SNX10, CERS1, FZD2, TTLL7, GOLPH3L, STEAP3, S100A10, IGLL1, GPRC5C, ZC3HAV1, FOS, FOXE3, RBPMS2, SHE, PLAC8, MYCT1, CPE, LGALS3, TFEC, SCEL, EFHD1, TTYH2, PTGER2, CD274, SARAF, IL15, DUSP1, C1QB, TMEM100, C1orf116, CYSLTR1, STARD8, LPAR1, KIF14, CMPK2, CAMK1D, LAMP5, RPS6KA2, IFT46, RND3, ADAP1, IL18R1, GZMM, FYB1, IRF6, DNAJC13, LGALS1, TMEM132A, ARL11, IFI35, CTSC, TXK, GCH1, HOXC10, CAPN2, GUCA2B, ZAP70, RNF19B, WASF1, RASL11A, VWA1, ANG, SLC26A11, ERAP1, EGFL6, PARP9, ARHGAP11A, CRLF1, BORA, ZNFX1, PLPP7, CTSS, FGF7, CEP135, HELZ2, AGAP3, LCP2, AMOTL2, SPHK1, EDNRA, PLD1, ZDHHC20, WDFY3, CALML3, TBX2, AGRN, C1S, LAMB3, SCN3B, SEMA3C, IL7R, SERPINB2, SLC2A6, AURKA, TMEM150C, MXI1, BCO1, ST3GAL5, NPDC1, CD28, GPX2, DPP4, EXOC3L4, MSRB3, SNAI2, RAD54L, HBEGF, FGFBP1, TGM4, TMEM52, DYSF, DEPDC7, ZDHHC4, KRT80, SARDH, ST8SIA4, SULT1E1, EPS8, RHOV, FARP1, TMPRSS13, MICALL2, GLRX, LRRC52, LRRN4, SEMA5B, NR2F2, NFAM1, PLPP3, TMCC3, OSBPL5, SNX22, WDR86, DNAJB4, HOMER3, TRAT1, SPIRE2, IFITM3, GAB1, ZBTB20, CCN1, BACH1, CDC42EP3, FLT1, GRTP1, NOX1, ARF4, MAP3K6, HOXD9, PODXL, CHN2, EPHB1, VSIG4, ARL4C, RAB20, FABP3, NANOS1, ACVRL1, CCR2, FSCN1, PDGFRB, CALHM6, TC2N, UBIAD1, LDHA, COL6A1, GRB7, SCG2, LMO2, ANXA1, HS1BP3, SEMA6D, SCNM1, ANKS6, ITGB3BP, ETV7, ATP7A, PHACTR2, ITK, RIPK2, ALOX5AP, TRIM35, GREM1, AMOTL1, ACSL1, EIF2AK2, DLL1, PHACTR3, FBXO5, RTN4RL2, BOK, CD93, ARHGAP8, PLEKHM2, PLPP2, ELF5, SLC22A3, PCYOX1, SERINC2, IPCEF1, PGF, TNFAIP2, MXD3, JUN, CERT1, CKB, TTLL9, MSMB, VEGFA, TGFBI, MARCHF1, GDA, MECR, PTBP3, TAAR1, MYO1D, EMID1, ACSS1, NOD1, CLMP, SELE, MMP7, LCK, DRAM1, PTAFR, KIAA1549, TUBB3, TCIM, PKP1, CD300A, TNFRSF25, LRRC32, EVI2A, NFE2L2, ST3GAL4, BCO2, TNFRSF4, NMNAT3, LBP, BCL2L15, RARB, ENG, CAMK1G, PLCD1, GPT2, DALRD3, CDH3, TAPBP, KAZN, IL13RA1, PTGFRN, PEAR1, SGK1, IL4I1, FAM3B, CDH13, TSHZ2, MT4, PLVAP, PIEZO1, TNC, HHLA2, EDN2, CCL19, MSLN, CLDN1, SDC4, TCIRG1, ENTPD8, LDLRAD3, BIRC2, FAM20C, TIRAP, ROS1, CYTIP, IRAG2, ANO6, PLA2G6, RSAD2, CMTR1, LY75, MYLK, CTSB, AEBP1, HS6ST1, S100A4, IFIH1, ACOD1, MUC13, GADD45B, TMEM268, DUSP5, MYOF, ELF3, COL18A1, STAB1, THEMIS2, ACSF2, SPSB4

Column: 12864_2018_5333_MOESM5_ESM.xlsx-Table_S3_SDEGs-down-Associated_Gene_Name
Genes (884): ZNF521, ENPP3, PLPP7, IQCJ-SCHIP1, NACC2, RBM43, TNFRSF19, PSTPIP1, DSE, NBN, ATP8A1, MOV10, CCR2, SH2D4A, YAP1, GOLPH3L, CALML3, TFEC, CD226, TNFRSF1A, RNF208, TFPI2, SOWAHC, DNMT3A, PRELP, MYD88, SALL3, LMO2, WDR86, SPHK1, NFATC2, SERPINB1, PLA2G5, DLL1, NPC2, CALCOCO2, TRANK1, CLCN7, MSX2, VEGFA, HEBP1, INHBA, AIF1L, ZNF750, SLC46A2, BAG3, EDNRA, SLC49A3, TNS4, AUTS2, FSCN1, GATA3, BIRC2, EGFL6, SHISA5, B3GNT9, SAMHD1, TAP1, NT5C3B, COL6A2, ARF4, IFI35, AS3MT, TRAF3IP2, ARAP2, ANG, NAAA, HNF1A, TMED3, TRPA1, MPP7, SCG2, KLF4, TTLL9, IFITM3, FARP1, CST7, RASL11A, AMOTL1, HS1BP3, PLAGL1, ST14, KCTD21, TRPS1, HOXD8, MTSS2, SDC4, FES, ARHGEF10L, MYO1F, TTYH2, ARID5B, RFTN2, CDH2, ITK, IRF1, ARRDC1, LAMA3, STARD8, TGM4, SEMA4G, PTBP3, SYNPO, PDGFRA, SLC22A3, MARCHF1, ATP6V0C, TMPRSS13, ST8SIA4, TRIM35, CHN2, MUC13, ROS1, PDE4B, TRPV2, LY6E, SIDT1, CD8A, TMEM119, ACSS1, ST3GAL4, PLOD1, KIRREL1, ANO1, ATF3, OTUD4, EPHA1, PMP22, RRBP1, MAPK12, CAPN2, INF2, MXI1, IGFBP4, STAT2, AHNAK, TJP2, MADCAM1, TMEM52, PERP, JDP2, CCL4, TRAT1, IL18, PHLDA2, SERINC2, CCL19, UBASH3A, IFI27L2, PDGFRB, CKB, CPEB2, ENC1, CALHM6, PPEF2, BRD2, PTAFR, TNIP3, FAM3C, MAF, ADAP2, CLDN1, SGSH, RARB, PHF11, FERMT1, EPCAM, RTN4RL2, PEAR1, MFGE8, ITGB3, HSPB1, TENT5A, SEMA6D, CCR7, CDC42EP3, C1QA, TNFRSF11A, CYP26B1, STAB1, VWA1, GJA1, AEBP1, FGFR1, MPP4, PIM3, STBD1, SH2D1A, AGR2, TAAR1, SEMA5B, COL18A1, IL7R, TAGLN, EVA1B, CD274, EPHX2, PTGES, RAI1, PHACTR3, CRLF1, DLL4, KRT8, PSD3, PTGFRN, RPS6KA2, NPNT, ENDOV, CYTIP, LCP2, OCLN, VSIG4, KCNJ2, UBIAD1, SERPINB2, DGLUCY, FMR1NB, MGST2, CAMK1G, CEMIP2, BMP7, CLMP, SEMA3B, MSC, ARHGAP42, OSBPL5, MTURN, IL4I1, TC2N, MT4, RIPK2, RBPMS2, PLD3, THY1, PLAU, NR4A2, DNASE1L3, ACOX2, EIF2AK2, DUSP5, LIPG, TNFRSF6B, EPS8, RIN3, HIPK2, FKBP9, C6orf132, CD3D, SEMA3C, CADM1, MXRA7, CDH11, NIBAN2, CCN1, SERPINE2, RFLNA, MYO1B, MSX1, FAM3D, OSMR, CTSC, CISH, CWH43, RNASET2, TBX2, NDRG1, NHS, KRT80, PXK, SPINT1, BAIAP2L1, LAMP1, NR2F1, SUSD3, MST1, OTUD1, ACVRL1, CLIC3, PDPN, ITGB5, GRTP1, C3AR1, NID2, VDAC1, TBX3, CDKN1A, ADGRG1, ZNFX1, PCYOX1, SMPD1, IFITM5, IL1RAP, B3GNT7, ADAMTS12, NANOS1, FGF10, FAT1, GPX2, DAG1, CDCP1, PLD1, ZDHHC4, VILL, SNED1, HELZ2, MGST1, LCK, CRTAP, FTH1, ACO1, SCARF1, TRIM47, SOCS3, EBP, STXBP6, MUSTN1, CR1L, ACKR1, MYO1C, NPDC1, PPDPF, CD300A, PARVB, GAB1, TIFA, SPSB4, EGFL7, FYB1, FGFBP1, ENDOD1, GLRX, ESAM, MID1, CCN2, NDNF, ARHGAP12, MELTF, LAMC2, LY75, B2M, PLPP2, WDFY2, HOXD9, PLEKHM2, GALNT16, MAOB, STRA6, FZD2, CXCL12, SATB1, IL15, KIAA1549, SLITRK2, SNX22, RXRA, ANGPTL5, F2RL2, CYB561, AFAP1L2, TMEM204, GPX8, COL21A1, TNIK, LGALS3, ARSH, GPR132, SAT1, MAFF, STING1, FNDC3B, S100A4, EXOC3L4, THBS1, ZBTB20, SLC2A6, RNF24, CTLA4, ARSI, EPSTI1, SIGLEC1, SCEL, P2RX7, PPL, NR4A3, LYG2, ADM, PTGDS, ENTPD8, PLPP1, FAM149A, MGLL, IL13RA1, RRAGD, SLC66A1, RHOJ, TNC, KCNJ5, EFHD1, TNFRSF4, TTC31, FCRL2, BCL2L14, ACSL1, C3orf52, PCSK1, EPB41L3, NFAM1, BCAR1, STYK1, PLVAP, NOX1, AP1S3, PDE7B, KRT19, SLC25A47, HBEGF, DUSP8, VCAM1, TMTC2, TAP2, ARSB, WDFY3, HS6ST1, CYP7B1, CD93, IPCEF1, CYGB, CD40LG, TCIRG1, DUSP15, ENTPD2, C1QB, OGFR, LAMB3, ANO5, ARSJ, ZC3HAV1, NET1, CX3CL1, IGF2BP2, SACK1H, FAT2, ABCC3, CD244, PINLYP, PTGER4, GJB6, OLFML3, ALOX5AP, TNFRSF1B, GCH1, BAAT, RAB7B, GASK1B, FOS, TLR4, ZDHHC20, ETV4, NFE2L2, IL17RE, RHOC, PLCG1, EMP1, TRIM25, RND3, MYCT1, PCP4, NRP1, SULT1E1, SLC44A3, PLEKHG1, STAT1, TTLL7, TMEM150A, FRMD6, ANO6, CASZ1, ANXA1, ANKRD9, LRRC32, TGM2, SNX10, JCHAIN, NFKBIZ, MSRB3, EPHB1, ATP6V1C2, AOAH, TBXAS1, DUSP14, CTSB, ZAP70, COL16A1, LRRN4, SYTL3, GUCA2B, HSPA5, HAS2, TLR3, OSBPL1A, MECR, IRF6, GZMA, NIPAL1, CH25H, ODAD4, PRICKLE1, GAL3ST2, CCL1, SPDEF, HK2, STEAP3, CALHM2, CDKL2, GDA, COXFA4L3, TMPRSS2, BACH1, FA2H, SLC44A2, RBM47, PSAP, KLF5, FLT1, ETV7, SARDH, DEPDC7, DHX58, GADD45B, HPSE, LPAR1, AMOTL2, GPR183, ASS1, FRMD4B, CEBPB, STOM, IFIH1, CYBRD1, IKZF2, TXK, CYSLTR2, DACT1, COL9A3, RFLNB, DRAM1, BCAP29, TGFA, ELF5, MAML2, LAG3, RBMS1, JUN, ATP7A, SQSTM1, MCF2L, RBPMS, P2RX5, MARCO, C1orf116, MPEG1, FGL2, KAZN, TSKU, PLEKHA7, ETV6, MAST3, VASN, MECOM, TMEM150C, S100A16, CNOT12, IKBKE, ZP1, CSTA, DALRD3, KIAA1217, CTSK, NBEAL2, CDH3, DNAJB4, GPRIN3, NAMPT, RNF19B, RGS18, MYOF, BCL2L15, MORN5, MSMB, TNK2, LIPA, PIEZO1, MIPOL1, STAT4, ANXA7, LAMP5, BANK1, TNFAIP2, JAG1, TIRAP, JPH3, AGAP3, PLA2G4A, NMI, STON2, FGFR3, HS3ST1, CDH1, MAP3K6, HIF1A, LBP, AIFM2, SNX7, CD4, TMCC3, RSAD2, SUSD1, MUC16, TUBB6, IGDCC3, PTGER2, MMP7, S100A10, PATJ, MAPK11, LDHA, ZFPM1, TCIM, KRT4, ABCA12, NLRC5, EDN2, ERAP1, MYL9, RERG, SLC26A11, PTX3, SLCO2A1, ARL4C, ADAP1, LDLRAD3, SNAI2, CXCL8, MOCS1, CTSD, FOSL2, SELE, FZD7, NCF2, SARAF, ATP2C2, LIMA1, ARL11, TNFRSF11B, TAPBP, TOR4A, ACSF2, CHD7, NPR2, NEURL1, RAB20, MMP28, TNFRSF25, HTRA3, TM4SF19, ANKS6, RAI2, HOXC10, IL13RA2, TIMP4, GZMM, MLLT6, RASSF8, FABP3, IL7, SGK1, SCARA3, GYPC, PLA2G6, SFN, GGT5, HBG2, EMID1, ARRDC2, TRAFD1, LRRC75A, MYLK, NINJ1, B3GNT5, PLPP3, MYO1D, PLA2R1, NOD1, CSF3R, SLC1A6, PRRX2, PKP3, SPRY3, VNN1, STEAP4, IL33R, CPM, NR2F2, ARID5A, TMEM268, TSHZ2, IL1R2, GRB7, BARX1, FAM3B, SHE, S100A11, MICALL2, FOXRED2, CHKA, HPCAL1, SHH, EHD4, MRC2, HEYL, PLAC8, PARP9, STARD3NL, RUNX2, PLCD1, SEC24D, COBL, IGLL1, GPRC5C, PLOD2, LY86, LGALS1, ANXA5, CNP, TMEM132A, SPIRE2, THEMIS2, CERT1, CDH13, TNRC18, CDC42EP4, TGFBI, F3, APBB2, TMEM100, ELF3, CD86, DNAJC13, PODXL, SHTN1, PARP8, BCO1, HHLA2, LY96, LMO4, KLF12, SHROOM4, MAP3K8, CARD9, RNF213, SLC16A2, AGRN, DES, SLC9A1, C1S, TAPBPL, DYSF, DTX3L, VTCN1, PRR5, CASP10, B4GALNT4, SERPING1, MSLN, SOX18, SPRED1, CERS1, ACKR4, PDGFD, CYP4V2, DUSP6, NEURL1B, MS4A15, GREM1, SLC8B1, CMTR1, WFDC1, HSBP1L1, ICOS, KLHL18, CREB3L1, SKAP1, ATP8B1, VSIR, LMO7, GEM, PKP1, IFT46, CPEB4, RASGEF1B, CD5, PLK2, MINDY3, NTNG2, IL22RA1, SELP, FAM20C, CD28, FLNB, RGS2, CTSS, BCL2, PGF, DPP4, BMP2, SULT1B1, RHOV, ARHGEF17, LRRC15, TUFT1, ARAP3, STOML1, OLFML1, ITGB4, PSTPIP2, CTSV, ALS2CL, GSTA3, ENG, IL20RA, CAMK1D, RASEF, ARHGAP8, TMPRSS4, CMPK2, PLEKHA6, SH2D1B, ADGRL2, HPX, IGSF1, ZSWIM5, COL6A3, ALPK1, FGF7, DUSP1, TFPI, EPHB3, TUBB3, SMAD6, EPHA4, ART1, SLC2A9, BAIAP2, PARP12, TMBIM1, CFAP263, ACOD1, IL18R1, CYP27A1, TGFB2, ERBB2, HOMER3, POFUT3, ASAP3, PHACTR2, CTTN, MITD1, SNX24, ARHGAP31, CD3E, CSF1, MAOA, HSPA4, EIF4E3, FADS2, COBLL1, FOXE3, COL6A1, NMNAT3, HELB, SLC12A9, NARF, COL7A1, HSPB8

Column: 12864_2018_5333_MOESM5_ESM.xlsx-Table_S3_SDEGs-up-Associated_Gene_Name
Genes (107): CLEC19A, SGO1, EDARADD, PPP1R1B, DEPDC1, CENPF, BLVRA, BCO2, CEP135, TSNARE1, LRRC3C, KIF18A, BORA, DTX1, IRAG2, STX7, SFRP2, C7, RUFY1, IP6K3, CENPU, NOPCHAP1, SYT14, BTF3, CYSLTR1, MSANTD3, HNRNPK, MXD3, WASF1, NEK2, ADA, NDUFAF4, CTSO, SRR, TDRKH, STK17A, LRRC52, PRSS12, FBXO5, CPE, BTBD19, ADGRG6, RIDA, FRZB, GNG4, CCSAP, EXOC3L1, ZAR1, STK32C, ARFGEF3, ATCAY, PIF1, VPREB3, ST3GAL5, HVCN1, RPL14, CEP57, RAD54L, HSF2BP, LCA5L, AURKA, FAM76B, SCNM1, CACNB4, SPTSSB, FMO3, CHIA, ANKRD16, APBA1, RGCC, ARHGAP11A, GPR39, DSCAM, ITGB3BP, KLHL6, TMEM213, NEIL1, FIGNL1, GMNN, EVI2A, VXN, ZGRF1, CENPN, SPNS3, KIF14, FASTKD1, HJURP, CCDC85C, APBA2, GPT2, IL16, MGAT5B, BOK, SCN3B, STN1, LECT2, CD2, SACK1D, LGALS1, PLEKHA8, ERO1B, POPDC1, CD36, UBE2E3, KIAA0408, GP1BB, DCBLD2

Column: 12864_2018_5333_MOESM9_ESM.xlsx-string_interactions-node1
Caption: networks for SDEGs consisted of 250 proteins and 341 pairs of PPIs (Additional file **9**)  Table S7. Protein-protein interaction network for all SDEGs. Sheet 1 showed the interactions with a confidence score > 0.7, sheet 2 showed the log2FoldChange values of genes in sheet1, sheet 3 showed the KEGG analysis result of the genes in the 19 modules. (XLSX 29 kb)
Genes (161): SPHK1, DLL1, ARSH, CCR2, PLD1, LIPA, RNF213, MAOB, IL7R, SDC4, IL1RAP, LPAR1, ARHGAP31, MAOA, CD4, LAMC2, RSAD2, CD3D, BMP7, COL6A3, DTX3L, MGST1, HSPB1, CD8A, IL7, PLOD2, P2RX5, TFPI, RHOJ, GRTP1, ARHGAP8, ACOX2, EPHB1, ACSL1, HK2, STON2, GJA1, STAT1, SEMA3C, PLA2G4A, HPX, EPS8, ANXA5, COL21A1, COL9A3, TMPRSS2, SGK1, C1S, FAM3C, ANXA1, FN1, CTLA4, PLAU, CYSLTR2, NMNAT3, PDGFRB, MOCS1, ERBB2, FZD2, EPCAM, TAAR1, SPINT1, BIRC2, CTSV, TNFRSF1A, CD3E, EPHA1, F2RL2, YAP1, DNAJB4, PCSK1, PLA2G6, EDNRA, B3GNT7, TOR4A, LMO7, RIPK2, MCF2L, FLT1, RHOC, GATA3, IL1R2, ATP6V1C2, ARF4, ITK, VEGFA, HS3ST1, JAG1, C3AR1, BMP2, LAMB3, ARSJ, FOSL2, MGLL, THBS1, SEMA3B, PTGER2, TGFA, SNAI2, CTSC, JCHAIN, FGF10, ANG, CD40LG, EIF2AK2, ITGB5, PRELP, GCH1, MGST2, CSTA, PDGFD, ARSB, FZD7, CD86, HELZ2, INHBA, PDGFRA, TLR4, TLR3, B2M, ALPK1, PARVB, CTSB, CH25H, VDAC1, PTAFR, ATP6V0C, IL18, PLCD1, TMED3, CDH2, GREM1, BAG3, MAPK11, PARP9, IL18R1, FLNB, IL15, IL13RA2, IGDCC3, COL6A2, PLPP3, MYD88, PLA2G5, PDE7B, ENPP2, JDP2, NRP1, LAMA3, ITGB4, JUN, BCL2, IKBKE, ATP7A, BAAT, COL6A1, CYP26B1, CYP7B1, TJP2, HIF1A, TNC

Column: 12864_2018_5333_MOESM9_ESM.xlsx-string_interactions-node2
Genes (161): ENPP2, CD28, LPAR1, TUBB6, GGT5, OSMR, SQSTM1, ITGB5, TCIRG1, ARHGAP31, MYD88, IRF1, VEGFA, RIPK2, EPHB1, TOR4A, FGF10, TLR4, IFIH1, LAMC2, ARHGAP12, TAP2, PLOD1, BMP2, COL6A3, ADM, VCAM1, THBS1, ENPP3, NET1, ARSJ, PTGER2, IL22RA1, DUSP1, CTSD, RHOJ, IL4I1, ARHGAP8, P2RX7, DEPDC7, SAT1, FLNB, TNFRSF1B, PLCG1, ST14, GAB1, ZFPM1, FOSL2, NTNG2, S100A11, CH25H, FGFBP1, PDGFRB, CD8A, ARRDC2, FGFR3, CD40LG, EDNRA, PTAFR, BCL2, PLPP3, CTSS, IL1RAP, IL15, TIMP4, FADS2, EDN2, ARF4, IL7R, NID2, CCR2, TGFB2, ACOX2, ARRDC1, SDC4, DTX3L, CERS1, PRELP, DUSP8, NEURL1, SULF1, ITGB3, NOD1, IL18, STING1, ATP2C2, ZAP70, ACSF2, C3AR1, MOCS1, SERPING1, CHN2, BRD2, RXRA, LIPG, CD3E, WNT10A, CDH1, ARSI, ENTPD8, CARD9, GZMA, RNF213, ARSH, STAT1, CTSC, ST3GAL4, MGLL, SHH, PDGFRA, PLA2G6, HS6ST1, C1QB, CYSLTR2, AP1S3, EPHA4, ITGB4, NFE2L2, TIRAP, EPB41L3, BAIAP2, CISH, DLL4, CTSV, LAMB3, NRP1, F3, PLD1, CSF3R, HIF1A, TMPRSS4, HSPA5, CD3D, FLT1, MGST2, RNF19B, PDGFD, CYP27A1, JDP2, FAM3C, PLK2, MAPK11, CTLA4, IL13RA1, MCF2L, DUSP15, FN1, COL9A3, PLA2G5, MAOA, SEC24D, TNC, NFATC2, PRR5, DUSP5, IL13RA2, CSTA, ATP6V0C, NMNAT3, STON2, COL6A2

Column: 12864_2018_5333_MOESM9_ESM.xlsx-log2FoldChange_padj-genes
Genes (246): TGFB2, ZFPM1, HK2, TLR4, EPHA4, MOCS1, CD40LG, S100A11, NET1, PRR5, PLPP3, INHBA, FADS2, TIRAP, BMP7, IL7R, MAOA, TOR4A, IL4I1, CDH1, MCF2L, CTSV, CDH2, CYP7B1, FGF10, VCAM1, THBS1, TFPI, CERS1, EPHA1, CD28, IL7, ST3GAL4, SEC24D, DLL4, RNF213, CHN2, B3GNT7, HSPA5, GCH1, JCHAIN, TNC, MGLL, CISH, SEMA3B, HELZ2, MAPK11, C3AR1, ITK, CD4, COL6A3, YAP1, ANXA5, CD3E, EDNRA, STAT1, JUN, ARRDC1, SPHK1, SPINT1, TIMP4, EDN2, ITGB4, RXRA, LIPA, PTGER2, TMED3, GAB1, MGST2, CTLA4, LAMC2, MYD88, FGFR3, LAMB3, PARP9, VDAC1, NMNAT3, ERBB2, PLAU, BRD2, ARRDC2, COL6A1, NOD1, RSAD2, IL15, CTSC, B2M, PCSK1, IL13RA2, GJA1, HS3ST1, CTSB, SDC4, TLR3, ATP7A, ARHGAP8, BAG3, BAAT, IRF1, WNT10A, ANG, CCR2, DUSP1, CYP26B1, NFE2L2, ARSJ, SNAI2, GATA3, PLA2G4A, NTNG2, CD3D, IL13RA1, CD8A, ANXA1, SQSTM1, GRTP1, SEMA3C, TCIRG1, HSPB1, ARHGAP31, CYP27A1, FOSL2, EPCAM, PLD1, NID2, ATP2C2, TUBB6, GGT5, TNFRSF1A, PRELP, ENPP3, IFIH1, SAT1, DTX3L, VEGFA, LAMA3, RHOC, ZAP70, ACOX2, TMPRSS2, JDP2, GZMA, STON2, COL9A3, TNFRSF1B, IKBKE, OSMR, IL22RA1, P2RX5, FZD2, CD86, IL1R2, TAAR1, ITGB5, F3, IL1RAP, GREM1, NRP1, DUSP8, LIPG, LPAR1, NFATC2, FN1, RHOJ, BMP2, STING1, IL18, EIF2AK2, TMPRSS4, EPHB1, DEPDC7, FLT1, CTSD, PDE7B, ATP6V1C2, PDGFRA, RIPK2, PLA2G5, PLK2, HPX, BAIAP2, PTAFR, ACSF2, PLOD2, AP1S3, EPS8, SGK1, CYSLTR2, CH25H, F2RL2, P2RX7, C1S, EPB41L3, BIRC2, ENPP2, PDGFRB, PLOD1, PLCD1, MAOB, ARSI, PLCG1, HS6ST1, MGST1, DUSP5, LMO7, ACSL1, SERPING1, ARSB, TGFA, TAP2, FAM3C, HIF1A, ALPK1, FLNB, ENTPD8, ARSH, IL18R1, FZD7, ARF4, SULF1, BCL2, RNF19B, DNAJB4, CSF3R, CARD9, SHH, PLA2G6, IGDCC3, DLL1, C1QB, ST14, PARVB, ARHGAP12, NEURL1, DUSP15, ITGB3, CSTA, COL6A2, CTSS, PDGFD, JAG1, TJP2, FGFBP1, ATP6V0C, ADM, COL21A1

Column: 12864_2018_5333_MOESM14_ESM.xlsx-Table_S1-Table_S1_List_of_the_genes_and_primers_used_for_qRT-PCR_validation
Caption: the Primer-BLAST website of NCBI (https://www.ncbi.nlm.nih.gov/tools/primer-blast/). The primers are shown in the Additional file **14**  Table S10. List of the genes and primers used for qRT-PCR validation. (XLSX 12 kb)
Genes (8): CASP3, CD79B, MYD88, HYAL1, IGSF3, TGM2, PCBD2, BCL2

Column: 12864_2018_5333_MOESM4_ESM.xlsx-top_10-Unnamed_2
Caption: Compared the sequencing results of two groups with the reference gene group, 19,25**4**  Table S2. The gene expression level of the two groups. Sheet 1 showed the top 10 highest expression genes in two groups. Sheet 2 showed the FPKM and read count of all genes. Sheet 3 showed the mean normalised read-counts by DESeq2. (XLSX 3969 kb)
Genes (12): RPL37A, MT-CO3, FTH1, ACTB, B2M, MT-CO1, MT-CO2, RPS24, RPL10L, IGLL1, EEF1A1, TMSB4X
